Paper: PMC4220156
Gene lists read by software from the paper's tables and supplementary files (Rummagene). Names were converted to human gene symbols, whatever the organism studied; row order is not kept.

Column: cr2014131x15.pdf-0-Unnamed_1
Caption: The primers of MLPA for CNV detection  Click here for additional data file
Genes (7): PLEKHM1, ATP5PF, F7, ID1, F2, F3, NDUFA5

Column: cr2014131a.pdf-2-ID
Genes (9): NDUFA5, F7, F10, ATP5PF, PLEKHM1, F9, F2, XPR1, F3
